Paper: PMC9696175
Gene lists read by software from the paper's tables and supplementary files (Rummagene). Names were converted to human gene symbols, whatever the organism studied; row order is not kept.

Column: ijms-23-13759.nxml--Unnamed_0
Caption: a significant but transient increase in IL-6, IFN-gamma and TNF-alpha in all investigated patients (**Table 2**)  Serum cytokine levels during OCR infusionIL-1betaIL-2IL-4IL-5IL-6IL-9IL-10IL-12IL-13IL-17IL-22IFNTNF
Genes (11): IFNA1 IL10 IL13 IL17A IL2 IL22 IL4 IL5 IL6 IL9 TNF
